Paper: PMC6076322
Source: Rummagene, which extracts columns of genes from supplementary tables. Genes are given as human symbols even where the study used another organism, and not in the table's order.

Column: NIHMS954412-supplement-1.xlsx-SABRE_MAPK_qHTS_Data-Gene_Symbol
Caption: 3 are inconclusive hits; and a CRC value of 4 are inactive compounds. See **Supplemental Data**
Genes (381): JARID2, MGLL, ROCK2, MAP3K7, PADI1, ITK, LTA4H, NFKB1, IDH1, HIF1A, HPGD, DYRK1A, PIKFYVE, PIK3CG, MAOB, SCD, ADH7, SCN10A, TLR4, SCNN1D, LAP3, HDAC1, IKBKE, BMPR1A, IDO1, COX10, CFTR, PTK2, KCNQ1, SGK1, GLS, CALM1, TNK2, IMPDH1, FFAR1, SLC6A4, TTK, CYP3A4, NOTCH1, BTK, CASR, S1PR1, PARP1, TXNRD1, DPYD, HCRTR1, PPARD, DDC, HK1, CAPN1, GABRA1, CDK9, ERN1, GAA, RPS6KB1, CLK1, TRPV4, HPRT1, GRIN2A, MAPK14, VDR, AVPR1A, MMP1, TEK, PRKAA1, CCR5, BIRC5, SIRT2, ADRB2, STAT3, BCL2, ABL1, ARHGEF1, TP53, ROCK1, AGT, CDK2, LPAR1, PIK3CA, ADK, GRM2, PLA2G5, BACE1, FCGR1A, PDE5A, PSMD1, PLCG1, ATP2A1, ACE, GCK, BRAF, SIRT1, CHEK1, NOS2, ADRB1, LRRK2, HMGCR, FDPS, ACHE, FGF2, PDE2A, SLC6A1, SRD5A1, HTR1D, SRC, JAK1, TBXA2R, HTR2C, ALOX15, WEE1, VEGFA, SSTR1, ADORA2B, PIM3, NR1I3, CETP, CHRNA3, ERBB2, NR1D1, EHMT2, MAP2K5, PRKCB, CSNK1A1, NTRK1, IL2, TPSAB1, MGMT, RARB, HSPA2, DRD3, DHODH, HTR3A, HAT1, XDH, WNT1, ANAPC1, GRM5, CYSLTR1, TERT, PPARG, DPP4, PDE3A, DGAT1, MAP2K1, OPRM1, MTOR, CXCR4, NR3C1, TRHR, CHEK2, COMT, AHR, TYK2, PKM, ALOX5AP, PRKDC, DRD1, FLT4, SPHK2, KIF11, MAPK8, PDE4A, LCK, ALK, XIAP, HDAC6, DDR1, DRD2, PYGL, GSTP1, NAE1, PTGDR, CTSB, ELANE, MDM2, XRCC1, USP2, AR, MAP3K5, CXCR2, TOP1, MAPK11, FAAH, VKORC1, POLR2A, ACACA, INPPL1, AKR1B1, TOP2B, PFKFB2, ALOX5, MYH7, CHRM1, MMP2, CDK7, MYC, NSMAF, CNR1, KIT, AURKA, PPARA, NR1I2, AVPR2, GALK1, HDAC8, ABCC3, CHRNA7, NDUFAF1, MYH2, MAP3K8, HTR1B, PTGS2, PRDX1, CPA1, RIPK1, OPRL1, TOP2A, PDPK1, SLC18A2, APP, SLC6A3, PCK1, SERPINE1, NKAIN1, RASAL1, CAMKK2, RARA, MET, HTR1A, PTGDR2, P2RX7, LIMK1, GSK3B, NAMPT, PIM1, OPRK1, RPS6KA1, CDK1, CDK4, ADORA2A, USP10, ADA, HCAR2, PDE10A, ATM, ADRA2A, NISCH, SIGMAR1, BCL2L1, RRM1, PPP1CA, AKR1C1, ABCA1, TNKS, CCKBR, CERS1, CXCR1, BRD4, HK2, PDK2, CLCN2, OPRD1, GSS, DHFR, CTSL, CASP3, ALDH2, PLK1, CCL2, TRPV1, CYP19A1, RORB, CA1, AURKB, RRM2, TUBB, APEX1, CASP1, PTK6, TNF, ARF1, GUCY1A2, CDA, PNP, CTSK, PAK1, HDAC2, P2RY12, CYP2D6, TYMS, SHH, F10, SSTR4, PDGFRB, ADH1A, GRM1, TPO, ADORA1, JAK2, SPHK1, SCN9A, EGFR, MTNR1A, AKT1, SCN2A, MDM4, PGR, CAMKK1, HSP90AB1, FLT3, TRIO, MCL1, HPD, PDGFRA, MPL, DRD4, HTR4, SCN5A, PTGS1, CYP2C9, MAOA, CYP1A2, KCNH2, PIK3CD, NPC1L1, FAS, SMO, ICAM1, ODC1, SLC16A1, PTPN11, CNR2, CYP51A1, KDR, RARG, CDC7, CA2, MAP1LC3A, SYK, PAK4, HRH1, MMP13, MAPK7, HRH2, HTR2A, ADORA3, PRKCA, ESR1, IKBKB, WNT5A, PTP4A1, PIK3CB, RXRA, ANPEP, TACR1, GPR119, IRAK1, FLT1, TACR3, NFE2L3, CDC42, BLM, ATR, GAPDH, NOS3, CENPE, SLC6A9, GBF1, RAC1, CSF1R, NR3C2, TLR7, DNMT1, P2RX3, TACR2, GH1, NR5A1, CA7, EDNRA, ADRA1A, EWSR1
